Paper: PMC9196909 (part 1 of 4)
Source: Rummagene, which extracts columns of genes from supplementary tables. Genes are given as human symbols even where the study used another organism, and not in the table's order.

Column: Table1.XLSX-High_aSyn_vs_Low_aSyn_Neurons-Gene; Table1.XLSX-High_aSyn_vs_Low_aSyn_Neurons-Ensembl_ID
Caption: Click here for additional data file
Genes (35): ADAMTSL1 ADARB2 AGBL4 ANOS1 BCL2 CYYR1 EBF1 ENC1 EPHA3 FAT3 FAT4 FZD7 GLI3 GNG12 GREB1 IGDCC3 KIF18B KIRREL3 LHX8 LHX9 NCALD NOG NR2F2 NTRK3 PDE1C PDE3A PDPN PLP1 PTPRM RAB31 SHH SPON1 TGFB2 TLE1 TNFRSF19

Column: Table1.XLSX-UP_Low_aSyn_Neuron_vs_ESC-Gene
Caption: Click here for additional data file
Genes (1317): ABAT ABCA1 ABI2 ACKR3 ACTA2 ACTL6B ACVR2A ACYP2 ADAM23 ADARB2 ADGRB3 ADGRG1 ADGRL3 ADGRV1 AFDN AFF2 AFF3 AFF4 AGAP1 AGAP2 AHCYL2 AHI1 AK3 AK9 AKAP6 AKAP9 AKT3 AMER2 AMER3 AMOT AMPH AMY2B ANKRD13B ANKRD26 ANKRD36 ANKRD36B ANKRD36C ANKRD42 ANKRD44 ANKRD6 ANKS1B ANTXR1 ANTXR2 AOPEP APBA1 APBA2 APBB1 APC APC2 APLP1 APOLD1 APPBP2 APPL2 ARB2A ARFGAP3 ARHGAP21 ARHGAP35 ARHGAP5 ARHGEF40 ARHGEF6 ARHGEF7 ARHGEF9 ARID1A ARID2 ARID4A ARID4B ARID5B ARK2C ARL15 ARL2BP ARL3 ARL4C ARMCX3 ARMCX5-GPRASP2 ARMH4 ARNT2 ARPP21 ARRDC3 ARX ASAP2 ASCL1 ASTN1 ASXL1 ASXL3 ATAD2B ATAT1 ATCAY ATF6 ATG16L2 ATL1 ATOSA ATP11B ATP2B4 ATP6AP1 ATP6V0E2 ATRNL1 ATXN1 AUTS2 B3GNT5 BABAM2 BACH2 BAHCC1 BAIAP2 BASP1 BAZ1A BAZ2B BBIP1 BCL11B BCL2 BCL7A BCL9 BCORL1 BEND7 BICC1 BMERB1 BMPR1B BMPR2 BNIP3L BOC BRAF BRCA1 BRD10 BRINP3 BRSK1 BRSK2 BSDC1 BTBD8 BTBD9 BTG1 C14orf132 C18orf32 C1QTNF3 C22orf23 C2CD4C C2CD5 C2orf42 CABCOCO1 CACNA1C CACNB3 CACNG4 CACNG7 CADM1 CADM3 CADM4 CADPS CAMK1D CAMK2B CAMK2D CAMK2N1 CAMSAP1 CAPS CASD1 CASK CBFA2T3 CBLN2 CBR4 CBX4 CBX8 CC2D2A CCDC149 CCDC167 CCDC184 CCDC191 CCDC30 CCDC50 CCDC82 CCDC92 CCNG2 CCNH CCNI CCNL2 CCSER1 CCSER2 CD47 CD82 CDC42EP4 CDH10 CDH11 CDH12 CDH2 CDH4 CDH8 CDH9 CDK17 CDK5R1 CDKL1 CDKN1B CDKN1C CELF2 CELF3 CELF4 CELF5 CELSR2 CEP112 CEP170 CEP41 CEP57 CEP68 CEP85L CEP97 CERS6 CFAP299 CFAP44 CFAP54 CHD3 CHD9 CHIC2 CHN1 CHN2 CILK1 CIRBP CKB CLASP1 CLASP2 CLCN3 CLGN CLIC2 CLIP1 CLIP4 CLK1 CLSTN2 CLVS2 CNGB1 CNOT6 CNOT6L CNOT7 CNTFR CNTN4 CNTN5 CNTN6 CNTNAP4 CNTNAP5 CNTRL COL22A1 COL2A1 COLQ COMMD3-BMI1 COPG2 CORO2B CPE CPEB2 CPEB3 CPLANE1 CPSF6 CRABP2 CRACD CRADD CRB1 CRB2 CREB5 CREBRF CRIP2 CRMP1 CRTC3 CRYZL1 CSMD1 CSMD3 CSNK1E CSRNP3 CSTPP1 CTIF CTNNA2 CTNND2 CUEDC1 CXXC4 CYB5D2 CYP27C1 CYP46A1 CYTH1 CYTH2 DAAM1 DACH1 DACT3 DAZAP2 DCAF10 DCAF5 DCAF7 DCC DCDC1 DCLK1 DCLK2 DCTN3 DCX DDHD2 DENND1B DENND2A DENND4A DENND5A DENND5B DENND6B DGKI DHX40 DIP2C DIXDC1 DLG2 DLG4 DLGAP4 DLK1 DLL1 DLX1 DLX2 DLX6 DMD DMPK DMXL2 DNAAF9 DNAH10 DNAI1 DNER DOCK11 DOCK7 DOK6 DPF1 DPY19L2 DPYD DPYSL2 DPYSL4 DPYSL5 DRC8 DSCAM DTX4 DUSP1 DUSP18 DUSP4 DUSP8 DYNC1I2 DYNC1LI2 DYNC2I1 EBF1 EFNA5 EFNB1 EFNB2 EFR3B EGLN1 EGR1 EID1 ELAPOR2 ELAVL3 ELAVL4 ELFN1 ELOVL2 EML1 EML5 ENOX1 EPB41L1 EPB41L5 EPC1 EPHA3 EPHA4 EPHA5 EPHA7 EPHB1 EPHB2 EPHB3 EPM2AIP1 EPS8 ERBB4 ERBIN ESR2 ESRRG EVL EXOC6 EXOC6B EYA4 EYS EZH2 F2R FADS1 FAM110B FAM117B FAM135B FAM13C FAM171A1 FAM171B FAM181B FAM204A FAM222A FAM228B FAM229B FAM53B FAM89B FANK1 FBLN7 FBXL14 FBXL16 FBXL17 FBXL20 FBXO11 FBXO16 FBXO33 FCHO2 FCHSD2 FER FEZ1 FGF13 FGF14 FGF9 FGFR3 FHL1 FHOD3 FJX1 FLRT3 FMN2 FNDC3A FNDC5 FNIP2 FOCAD FOXG1 FOXK1 FPGT-TNNI3K FRMD3 FRMD4B FRY FRYL FSD1L FSIP2 FSTL5 FTO FXYD6-FXYD2 FYN FZD1 FZD2 FZD3 FZD8 GAB2 GABARAP GABRB2 GABRG3 GAD1 GAD2 GALNT16 GALNT8 GAP43 GAS7 GATAD2B GBF1 GBX1 GDAP1 GDAP1L1 GDF11 GDPD1 GGT7 GLCCI1 GLIS3 GLYATL2 GNAO1 GNAS GNAZ GNB1 GNG2 GOLM2 GOPC GPC2 GPHN GPM6A GPR137C GPR173 GPSM1 GREB1L GRIA1 GRIA2 GRIA3 GRID1 GRIK2 GRIK3 GRIP1 GSK3B GSTA4 GSX2 GTF2IRD2 GTF2IRD2B GUCY1A2 H1-10 H2BC5 HBG2 HCFC2 HCN3 HDAC6 HDAC9 HECTD4 HECW2 HERC1 HES4 HES5 HEXD HFM1 HGSNAT HHAT HHIP HIP1R HIPK2 HIVEP3 HMGCLL1 HP1BP3 HS6ST2 HUNK HYCC2 HYDIN ICA1L ID4 IDH2 IER5L IFT81 IFT88 IGDCC3 IGDCC4 IGF2BP2 IKZF4 IL1RAPL1 IL7 ILDR2 IMPG2 INA ING3 INIP INSM1 INTU INVS IPO9 IQCH IRAK1BP1 ISL1 ITFG1 ITGB8 JAKMIP2 JAM2 JAM3 JUN JUND KALRN KANTR KAT2B KAT6A KAT6B KAZN KBTBD2 KCNB1 KCNB2 KCNC1 KCNH7 KCNH8 KCNIP4 KCNK10 KCNK2 KCNN1 KCNN3 KCNQ1 KCNRG KCTD16 KDM3A KDM4B KDM5A KDM6B KHDRBS3 KIAA0232 KIAA0408 KIAA1328 KIAA1549 KIAA1549L KIAA1958 KIDINS220 KIF1B KIF21B KIF26B KIF3A KIF5A KIF5C KIFAP3 KLC1 KLF12 KLF7 KLHDC10 KLHDC8B KLHL24 KLHL42 KLHL5 KMT2A KMT2C KMT2E KMT5B KRABD4 L1CAM LAG3 LANCL2 LBH LCOR LCORL LDLRAD4 LEF1 LEMD1 LETM2 LHFPL6 LHX2 LHX6 LHX8 LIMCH1 LINGO2 LIX1 LIX1L LMBR1L LMO1 LMO3 LMTK3 LNPEP LNPK LONP2 LONRF2 LPGAT1 LPIN1 LRCH2 LRFN5 LRP12 LRP1B LRP2 LRRC37B LRRC49 LRRC4B LRRC4C LRRC7 LRRIQ1 LRRTM2 LSAMP LUC7L3 LUZP2 LY6G5C LYRM2 LYST MACO1 MACROD2 MACROH2A1 MACROH2A2 MAGED1 MAGEL2 MAGI3 MAML3 MAMLD1 MAN1A2 MAP1A MAP1B MAP2 MAP2K5 MAP3K2 MAP4K4 MAP6 MAPK10 MAPK4 MAPK8 MAPK8IP2 MAPKAPK2 MAPKBP1 MAPRE2 MAPT MARCHF1 MARCHF5 MARCHF6 MARCHF9 MARCKS MARK1 MASP2 MATCAP2 MBD5 MBIP MBNL2 MBOAT2 MCTP1 MDGA2 MECOM MECP2 MEF2C MEGF9 MEIS1 MEIS2 MEIS3 MEST METRN METTL6 MEX3A MGAM MGLL MICU3 MKRN3 MLLT11 MLLT3 MLLT6 MMP16 MMRN1 MN1 MNS1 MOB3A MOK MON2 MORN4 MPDZ MPPED1 MPPED2 MSI1 MSI2 MTCL2 MTHFR MTMR3 MTSS1 MTTP MTUS1 MUC20 MVB12B MXRA7 MYCBP2 MYO16 MYO5A MYT1L N4BP2L2 NAALAD2 NAALADL2 NAB2 NACAD NALCN NAV3 NBEA NBPF1 NBPF9 NCAM1 NCAM2 NCAN NCKAP5 NCOA1 NCOA5 NCOA6 NDFIP1 NDRG4 NDST3 NDST4 NDUFAF6 NEDD4L NEFL NEGR1 NEK7 NELL1 NELL2 NEO1 NES NETO2 NEURL1 NEXMIF NF1 NFASC NFIA NHLRC3 NICOL1 NIN NIPBL NKAIN2 NKAIN3 NKAIN4 NLGN1 NLRP1 NME7 NNAT NOG NOL4 NOL4L NOVA1 NOVA2 NPAS3 NPTXR NR2E1 NR2F1 NR2F2 NR4A2 NRCAM NREP NRG1 NRG3 NRIP1 NRP1 NRSN1 NRXN2 NRXN3 NSD2 NSD3 NSG2 NTN1 NTN4 NTRK2 NUAK1 NUBPL NUDT3 NXPH1 NYAP2 ODF2L OGA OLFM3 OLIG1 OLIG2 OMG ONECUT2 ONECUT3 ORAI2 ORC4 OSGEP PABIR3 PACRG PAFAH1B1 PAG1 PAK3 PAK5 PALLD PALM PALS1 PAM PAPPA PARP16 PAX6 PAXBP1 PBRM1 PBX3 PCBP4 PCDH15 PCDH17 PCDH19 PCDH9 PCDHA9 PCDHGA12 PCM1 PCMTD1 PCNX4 PCSK2 PDC PDCD4 PDE10A PDE3B PDE4B PDE4D PDLIM5 PEG10 PELI2 PHACTR1 PHACTR3 PHC2 PHF10 PHF2 PHF20L1 PHF21A PHYHIPL PI4KA PIANP PIAS1 PIBF1 PICALM PIGM PIK3C2B PIK3R1 PIK3R3 PJA2 PKIA PKIG PKN2 PKNOX2 PLAGL1 PLCB1 PLCL1 PLEKHA6 PLEKHG1 PLEKHM3 PLEKHO1 PLIN5 PLPPR1 PLXNA2 PLXNA4 PLXNC1 PNISR PNMA1 PNMA2 PNRC1 POGZ PON2 POTEF POU2F2 POU3F2 POU3F3 POU6F2 PPFIA2 PPIP5K2 PPM1D PPM1E PPM1L PPP2R3A PPP2R3C PPP3CB PPP4R1 PRDM16 PRDM2 PRH1 PRKACA PRKACB PRKD1 PRKN PRMT2 PROX1 PRRC2B PRTG PSD3 PSEN1 PSMA1 PTBP2 PTCH1 PTCHD4 PTGR3 PTMS PTOV1 PTPRD PTPRN2 PTPRO PTPRS PTX3 PURG PYGO1 PYROXD1 PZP QKI RAB11FIP3 RAB14 RAB28 RAB30 RAB3C RAB8B RAB9B RABL2A RAD9A RAF1 RAI1 RAI2 RALGDS RALYL RAPH1 RASAL2 RB1 RBL1 RBM41 RBM5 RBM6 RBP1 RECK REEP1 REV3L RFX2 RFX3 RFX4 RGL1 RGMA RGS12 RHOBTB2 RHOBTB3 RILPL1 RIMBP2 RIMS1 RIN2 RING1 RIPOR1 RIT1 RNF130 RNF144A RNF146 RNF150 RNF157 RNF19A RNF24 RNPC3 ROBO1 RORB RPS6KA5 RSBN1 RSPH14 RSPRY1 RTL5 RTL6 RTN1 RUFY2 RUFY3 RUNDC3B RUNX1T1 S1PR1 SAMD5 SAMTOR SANBR SARM1 SASH1 SBK1 SCAPER SCD5 SCMH1 SCML1 SCML4 SCN2A SCN3A SCN3B SCUBE1 SCUBE3 SCYL2 SDC3 SDCCAG8 SDK1 SDK2 SEC31B SELENOP SEMA5A SEMA5B SEMA6D SENP7 SEPTIN3 SEPTIN6 SERINC1 SERINC2 SESN3 SESTD1 SETBP1 SEZ6L SGCE SGCZ SGIP1 SGSM2 SHC2 SHD SHH SHOC1 SHROOM3 SHTN1 SIPA1L2 SIRT2 SIRT4 SIX3 SKA2 SKIDA1 SLC16A2 SLC1A2 SLC25A12 SLC29A4 SLC30A4 SLC35D1 SLC35F1 SLC44A5 SLC4A4 SLC4A8 SLC6A16 SLC8A1 SLCO5A1 SLIT2 SLITRK1 SLITRK2 SLITRK5 SMARCC2 SMARCD3 SMDT1 SMIM14 SMPD3 SMURF2 SNAP25 SNAP91 SNCAIP SNRPN SNTG1 SOBP SOS2 SOX1 SOX11 SOX2 SOX4 SOX5 SOX6 SOX9 SP2 SP8 SPAG16 SPAG9 SPATA17 SPATA7 SPEF2 SPESP1 SPON1 SPPL3 SRCIN1 SREBF2 SRGAP1 SRGAP3 SRRM3 SRRM4 SSBP2 SSBP3 SSH2 ST18 ST6GALNAC5 ST7 ST8SIA1 ST8SIA2 ST8SIA4 STAG3 STK39 STMN1 STMN2 STMN4 STON1-GTF2A1L STX12 STX8 SUN2 SVOP SYBU SYNE1 SYNE2 SYNJ1 SYNRG SYP SYT11 SYT4 TAFA2 TAGLN3 TANC2 TAOK3 TBC1D19 TBC1D9 TBCK TCAF1 TCEAL1 TCF4 TCHP TCTN1 TECPR1 TENM2 TENM4 TERF2IP TET2 TET3 TEX9 TFDP2 TGFBR1 THBS3 THSD4 THSD7A TIAM1 TIMP2 TLE3 TLE4 TLE5 TMEM131L TMEM170B TMEM178B TMEM186 TMEM196 TMEM200C TMEM232 TMEM255A TMEM35A TMEM38B TMEM59 TMEM91 TMOD2 TMSB15A TMTC2 TNKS TNRC18 TNRC6B TNRC6C TNXB TOGARAM1 TOM1L2 TOX2 TOX3 TP53BP1 TP53I11 TP53INP1 TRAPPC2 TRHDE TRIM13 TRIM2 TRIM36 TRIM8 TRIM9 TRIO TRPS1 TSHZ1 TSHZ2 TSPAN11 TSPAN18 TSPAN5 TSPAN7 TSPYL4 TTC28 TTC3 TTC7B TTLL7 TTYH1 TUBA1A TUBB2B TUBB3 TUBE1 TUBGCP4 TULP4 TUT4 TXNIP UBE2J1 UBR3 UBXN2A ULK2 UNC13C UNC79 UNC80 USP11 USP3 USP30 USP4 USP40 USP47 USP49 VASH1 VAX1 VEPH1 VEZF1 VEZT VIM VPS45 WASF1 WASF3 WASHC3 WBP4 WDR13 WDR17 WDR19 WDR25 WDR47 WDR48 WDR73 WDR82 WDR86 WIZ WLS WNK3 WNT2B WNT5A WNT5B WNT7A WSB1 WWOX XKR4 XPA XPR1 XRRA1 XYLT1 YAF2 YIPF4 YPEL1 ZBTB10 ZBTB16 ZBTB18 ZBTB20 ZBTB33 ZBTB46 ZBTB7C ZC2HC1A ZC3H12C ZC3H6 ZC4H2 ZCCHC12 ZDBF2 ZDHHC15 ZEB1 ZEB2 ZFAND3 ZFHX3 ZFHX4 ZFP30 ZFP90 ZFPM2 ZFTA ZFY ZHX1-C8orf76 ZHX3 ZIC1 ZKSCAN1 ZMAT1 ZMIZ1 ZMYM5 ZNF112 ZNF117 ZNF148 ZNF197 ZNF24 ZNF25 ZNF254 ZNF292 ZNF302 ZNF345 ZNF362 ZNF407 ZNF428 ZNF462 ZNF467 ZNF491 ZNF516 ZNF518B ZNF521 ZNF536 ZNF568 ZNF583 ZNF606 ZNF618 ZNF704 ZNF71 ZNF713 ZNF780B ZNF782 ZNF804A ZNF821 ZNF84 ZNF862 ZNF91 ZSCAN5A ZSWIM5 ZSWIM6 ZSWIM8

Column: Table1.XLSX-UP_Low_aSyn_Neuron_vs_ESC-Ensembl_ID
Caption: Click here for additional data file
Genes (1316): ABAT ABCA1 ABI2 ACKR3 ACTA2 ACTL6B ACVR2A ACYP2 ADAM23 ADARB2 ADGRB3 ADGRG1 ADGRL3 ADGRV1 AFDN AFF2 AFF3 AFF4 AGAP1 AGAP2 AHCYL2 AHI1 AK3 AK9 AKAP6 AKAP9 AKT3 AMER2 AMER3 AMOT AMPH AMY2B ANKRD13B ANKRD26 ANKRD36 ANKRD36B ANKRD36C ANKRD42 ANKRD44 ANKRD6 ANKS1B ANTXR1 ANTXR2 AOPEP APBA1 APBA2 APBB1 APC APC2 APLP1 APOLD1 APPBP2 APPL2 ARB2A ARFGAP3 ARHGAP21 ARHGAP35 ARHGAP5 ARHGEF40 ARHGEF6 ARHGEF7 ARHGEF9 ARID1A ARID2 ARID4A ARID4B ARID5B ARK2C ARL15 ARL2BP ARL3 ARL4C ARMCX3 ARMH4 ARNT2 ARPP21 ARRDC3 ARX ASAP2 ASCL1 ASTN1 ASXL1 ASXL3 ATAD2B ATAT1 ATCAY ATF6 ATG16L2 ATL1 ATOSA ATP11B ATP2B4 ATP6AP1 ATP6V0E2 ATRNL1 ATXN1 AUTS2 B3GNT5 BABAM2 BACH2 BAHCC1 BAIAP2 BASP1 BAZ1A BAZ2B BBIP1 BCL11B BCL2 BCL7A BCL9 BCORL1 BEND7 BICC1 BMERB1 BMPR1B BMPR2 BNIP3L BOC BRAF BRCA1 BRD10 BRINP3 BRSK1 BRSK2 BSDC1 BTBD8 BTBD9 BTG1 C14orf132 C18orf32 C1QTNF3 C22orf23 C2CD4C C2CD5 C2orf42 CABCOCO1 CACNA1C CACNB3 CACNG4 CACNG7 CADM1 CADM3 CADM4 CADPS CAMK1D CAMK2B CAMK2D CAMK2N1 CAMSAP1 CAPS CASD1 CASK CBFA2T3 CBLN2 CBR4 CBX4 CBX8 CC2D2A CCDC149 CCDC167 CCDC184 CCDC191 CCDC30 CCDC50 CCDC82 CCDC92 CCNG2 CCNH CCNI CCNL2 CCSER1 CCSER2 CD47 CD82 CDC42EP4 CDH10 CDH11 CDH12 CDH2 CDH4 CDH8 CDH9 CDK17 CDK5R1 CDKL1 CDKN1B CDKN1C CELF2 CELF3 CELF4 CELF5 CELSR2 CEP112 CEP170 CEP41 CEP57 CEP68 CEP85L CEP97 CERS6 CFAP299 CFAP44 CFAP54 CHD3 CHD9 CHIC2 CHN1 CILK1 CIRBP CKB CLASP1 CLASP2 CLCN3 CLGN CLIC2 CLIP1 CLIP4 CLK1 CLSTN2 CLVS2 CNGB1 CNOT6 CNOT6L CNOT7 CNTFR CNTN4 CNTN5 CNTN6 CNTNAP4 CNTNAP5 CNTRL COL22A1 COL2A1 COLQ COMMD3-BMI1 COPG2 CORO2B CPE CPEB2 CPEB3 CPLANE1 CPSF6 CRABP2 CRACD CRADD CRB1 CRB2 CREB5 CREBRF CRIP2 CRMP1 CRTC3 CRYZL1 CSMD1 CSMD3 CSNK1E CSRNP3 CSTPP1 CTIF CTNNA2 CTNND2 CUEDC1 CXXC4 CYB5D2 CYP27C1 CYP46A1 CYTH1 CYTH2 DAAM1 DACH1 DACT3 DAZAP2 DCAF10 DCAF5 DCAF7 DCC DCDC1 DCLK1 DCLK2 DCTN3 DCX DDHD2 DENND1B DENND2A DENND4A DENND5A DENND5B DENND6B DGKI DHX40 DIP2C DIXDC1 DLG2 DLG4 DLGAP4 DLK1 DLL1 DLX1 DLX2 DLX6 DMD DMPK DMXL2 DNAAF9 DNAH10 DNAI1 DNER DOCK11 DOCK7 DOK6 DPF1 DPY19L2 DPYD DPYSL2 DPYSL4 DPYSL5 DRC8 DSCAM DTX4 DUSP1 DUSP18 DUSP4 DUSP8 DYNC1I2 DYNC1LI2 DYNC2I1 EBF1 EFNA5 EFNB1 EFNB2 EFR3B EGLN1 EGR1 EID1 ELAPOR2 ELAVL3 ELAVL4 ELFN1 ELOVL2 EML1 EML5 ENOX1 EPB41L1 EPB41L5 EPC1 EPHA3 EPHA4 EPHA5 EPHA7 EPHB1 EPHB2 EPHB3 EPM2AIP1 EPS8 ERBB4 ERBIN ESR2 ESRRG EVL EXOC6 EXOC6B EYA4 EYS EZH2 F2R FADS1 FAM110B FAM117B FAM135B FAM13C FAM171A1 FAM171B FAM181B FAM204A FAM222A FAM228B FAM229B FAM53B FAM89B FANK1 FBLN7 FBXL14 FBXL16 FBXL17 FBXL20 FBXO11 FBXO16 FBXO33 FCHO2 FCHSD2 FER FEZ1 FGF13 FGF14 FGF9 FGFR3 FHL1 FHOD3 FJX1 FLRT3 FMN2 FNDC3A FNDC5 FNIP2 FOCAD FOXG1 FOXK1 FPGT-TNNI3K FRMD3 FRMD4B FRY FRYL FSD1L FSIP2 FSTL5 FTO FXYD6-FXYD2 FYN FZD1 FZD2 FZD3 FZD8 GAB2 GABARAP GABRB2 GABRG3 GAD1 GAD2 GALNT16 GALNT8 GAP43 GAS7 GATAD2B GBF1 GBX1 GDAP1 GDAP1L1 GDF11 GDPD1 GGT7 GLCCI1 GLIS3 GLYATL2 GNAO1 GNAS GNAZ GNB1 GNG2 GOLM2 GOPC GPC2 GPHN GPM6A GPR137C GPR173 GPSM1 GREB1L GRIA1 GRIA2 GRIA3 GRID1 GRIK2 GRIK3 GRIP1 GSK3B GSTA4 GSX2 GTF2IRD2 GTF2IRD2B GUCY1A2 H1-10 H2BC5 H2BC6 HBG2 HCFC2 HCN3 HDAC6 HDAC9 HECTD4 HECW2 HERC1 HES4 HES5 HEXD HFM1 HGSNAT HHAT HHIP HIP1R HIPK2 HIVEP3 HMGCLL1 HP1BP3 HS6ST2 HUNK HYCC2 HYDIN ICA1L ID4 IDH2 IER5L IFT81 IFT88 IGDCC3 IGDCC4 IGF2BP2 IKZF4 IL1RAPL1 IL7 ILDR2 IMPG2 INA ING3 INIP INSM1 INTU INVS IPO9 IQCH IRAK1BP1 ISL1 ITFG1 ITGB8 JAKMIP2 JAM2 JAM3 JUN JUND KALRN KANTR KAT2B KAT6A KAT6B KAZN KBTBD2 KCNB1 KCNB2 KCNC1 KCNH7 KCNH8 KCNIP4 KCNK10 KCNK2 KCNN1 KCNN3 KCNQ1 KCNRG KCTD16 KDM3A KDM4B KDM5A KDM6B KHDRBS3 KIAA0232 KIAA0408 KIAA1328 KIAA1549 KIAA1549L KIAA1958 KIDINS220 KIF1B KIF21B KIF26B KIF3A KIF5A KIF5C KIFAP3 KLC1 KLF12 KLF7 KLHDC10 KLHDC8B KLHL24 KLHL42 KLHL5 KMT2A KMT2C KMT2E KMT5B KRABD4 L1CAM LAG3 LANCL2 LBH LCOR LCORL LDLRAD4 LEF1 LEMD1 LETM2 LHFPL6 LHX2 LHX6 LHX8 LIMCH1 LINGO2 LIX1 LIX1L LMBR1L LMO1 LMO3 LMTK3 LNPEP LNPK LONP2 LONRF2 LPGAT1 LPIN1 LRCH2 LRFN5 LRP12 LRP1B LRP2 LRRC37B LRRC49 LRRC4B LRRC4C LRRC7 LRRIQ1 LRRTM2 LSAMP LUC7L3 LUZP2 LY6G5C LYRM2 LYST MACO1 MACROD2 MACROH2A1 MACROH2A2 MAGED1 MAGEL2 MAGI3 MAML3 MAMLD1 MAN1A2 MAP1A MAP1B MAP2 MAP2K5 MAP3K2 MAP4K4 MAP6 MAPK10 MAPK4 MAPK8 MAPK8IP2 MAPKAPK2 MAPKBP1 MAPRE2 MAPT MARCHF1 MARCHF5 MARCHF6 MARCHF9 MARCKS MARK1 MASP2 MATCAP2 MBD5 MBIP MBNL2 MBOAT2 MCTP1 MDGA2 MECOM MECP2 MEF2C MEGF9 MEIS1 MEIS2 MEIS3 MEST METRN METTL6 MEX3A MGAM MGLL MICU3 MKRN3 MLLT11 MLLT3 MLLT6 MMP16 MMRN1 MN1 MNS1 MOB3A MOK MON2 MORN4 MPDZ MPPED1 MPPED2 MSI1 MSI2 MTCL2 MTHFR MTMR3 MTSS1 MTTP MTUS1 MUC20 MVB12B MXRA7 MYCBP2 MYO16 MYO5A MYT1L N4BP2L2 NAALAD2 NAALADL2 NAB2 NACAD NALCN NAV3 NBEA NBPF1 NBPF9 NCAM1 NCAM2 NCAN NCKAP5 NCOA1 NCOA5 NCOA6 NDFIP1 NDRG4 NDST3 NDST4 NDUFAF6 NEDD4L NEFL NEGR1 NEK7 NELL1 NELL2 NEO1 NES NETO2 NEURL1 NEXMIF NF1 NFASC NFIA NHLRC3 NICOL1 NIN NIPBL NKAIN2 NKAIN3 NKAIN4 NLGN1 NLRP1 NME7 NNAT NOG NOL4 NOL4L NOVA1 NOVA2 NPAS3 NPTXR NR2E1 NR2F1 NR2F2 NR4A2 NRCAM NREP NRG1 NRG3 NRIP1 NRP1 NRSN1 NRXN2 NRXN3 NSD2 NSD3 NSG2 NTN1 NTN4 NTRK2 NUAK1 NUBPL NUDT3 NXPH1 NYAP2 ODF2L OGA OLFM3 OLIG1 OLIG2 OMG ONECUT2 ONECUT3 ORAI2 ORC4 OSGEP PABIR3 PACRG PAFAH1B1 PAG1 PAK3 PAK5 PALLD PALM PALS1 PAM PAPPA PARP16 PAX6 PAXBP1 PBRM1 PBX3 PCBP4 PCDH15 PCDH17 PCDH19 PCDH9 PCDHA9 PCDHGA12 PCM1 PCMTD1 PCNX4 PCSK2 PDC PDCD4 PDE10A PDE3B PDE4B PDE4D PDLIM5 PEG10 PELI2 PHACTR1 PHACTR3 PHC2 PHF10 PHF2 PHF20L1 PHF21A PHYHIPL PI4KA PIANP PIAS1 PIBF1 PICALM PIGM PIK3C2B PIK3R1 PIK3R3 PJA2 PKIA PKIG PKN2 PKNOX2 PLAGL1 PLCB1 PLCL1 PLEKHA6 PLEKHG1 PLEKHM3 PLEKHO1 PLIN5 PLPPR1 PLXNA2 PLXNA4 PLXNC1 PNISR PNMA1 PNMA2 PNMA8C PNRC1 POGZ PON2 POTEF POU2F2 POU3F2 POU3F3 POU6F2 PPFIA2 PPIP5K2 PPM1D PPM1E PPM1L PPP2R3A PPP2R3C PPP3CB PPP4R1 PRDM16 PRDM2 PRH1 PRKACA PRKACB PRKD1 PRKN PRMT2 PROX1 PRTG PSD3 PSEN1 PSMA1 PTBP2 PTCH1 PTCHD4 PTGR3 PTMS PTOV1 PTPRD PTPRN2 PTPRO PTPRS PTX3 PURG PYGO1 PYROXD1 PZP QKI RAB11FIP3 RAB14 RAB28 RAB30 RAB3C RAB8B RAB9B RABL2A RAD9A RAF1 RAI1 RAI2 RALGDS RALYL RAPH1 RASAL2 RB1 RBL1 RBM41 RBM5 RBM6 RBP1 RECK REEP1 REV3L RFX2 RFX3 RFX4 RGL1 RGMA RGS12 RHOBTB2 RHOBTB3 RILPL1 RIMBP2 RIMS1 RIN2 RING1 RIPOR1 RIT1 RNF130 RNF144A RNF146 RNF150 RNF157 RNF19A RNF24 RNPC3 ROBO1 RORB RPS6KA5 RSBN1 RSPH14 RSPRY1 RTL5 RTL6 RTN1 RUFY2 RUFY3 RUNDC3B RUNX1T1 S1PR1 SAMD5 SAMTOR SANBR SARM1 SASH1 SBK1 SCAPER SCD5 SCMH1 SCML1 SCML4 SCN2A SCN3A SCN3B SCUBE1 SCUBE3 SCYL2 SDC3 SDCCAG8 SDK1 SDK2 SEC31B SELENOP SEMA5A SEMA5B SEMA6D SENP7 SEPTIN3 SEPTIN6 SERINC1 SERINC2 SESN3 SESTD1 SETBP1 SEZ6L SGCE SGCZ SGIP1 SGSM2 SHC2 SHD SHH SHOC1 SHROOM3 SHTN1 SIPA1L2 SIRT2 SIRT4 SIX3 SKA2 SKIDA1 SLC16A2 SLC1A2 SLC25A12 SLC29A4 SLC30A4 SLC35D1 SLC35F1 SLC44A5 SLC4A4 SLC4A8 SLC6A16 SLC8A1 SLCO5A1 SLIT2 SLITRK1 SLITRK2 SLITRK5 SMARCC2 SMARCD3 SMDT1 SMIM14 SMPD3 SMURF2 SNAP25 SNAP91 SNCAIP SNRPN SNTG1 SOBP SOS2 SOX1 SOX11 SOX2 SOX4 SOX5 SOX6 SOX9 SP2 SP8 SPAG16 SPAG9 SPATA13 SPATA17 SPATA7 SPEF2 SPESP1 SPON1 SPPL3 SRCIN1 SREBF2 SRGAP1 SRGAP3 SRRM3 SRRM4 SSBP2 SSBP3 SSH2 ST18 ST6GALNAC5 ST7 ST8SIA1 ST8SIA2 ST8SIA4 STAG3 STK39 STMN1 STMN2 STMN4 STON1-GTF2A1L STX12 STX8 SUN2 SVOP SYBU SYNE1 SYNE2 SYNJ1 SYNRG SYP SYT11 SYT4 TAFA2 TAGLN3 TANC2 TAOK3 TBC1D19 TBC1D9 TBCK TCAF1 TCEAL1 TCF4 TCHP TCTN1 TECPR1 TENM2 TENM4 TERF2IP TET2 TET3 TEX9 TFDP2 TGFBR1 THBS3 THSD4 THSD7A TIAM1 TIMP2 TLE3 TLE4 TLE5 TMEM131L TMEM170B TMEM178B TMEM186 TMEM196 TMEM200C TMEM232 TMEM255A TMEM35A TMEM38B TMEM59 TMEM91 TMOD2 TMSB15A TMTC2 TNKS TNRC18 TNRC6B TNRC6C TNXB TOGARAM1 TOM1L2 TOX2 TOX3 TP53BP1 TP53I11 TP53INP1 TRAPPC2 TRHDE TRIM13 TRIM2 TRIM36 TRIM8 TRIM9 TRIO TRPS1 TSHZ1 TSHZ2 TSPAN11 TSPAN18 TSPAN5 TSPAN7 TSPYL4 TTC28 TTC3 TTC7B TTLL7 TTYH1 TUBA1A TUBB2B TUBB3 TUBE1 TUBGCP4 TULP4 TUT4 TXNIP UBE2J1 UBR3 UBXN2A ULK2 UNC13C UNC79 UNC80 USP11 USP3 USP30 USP4 USP40 USP47 USP49 VASH1 VAX1 VEPH1 VEZF1 VEZT VIM VPS45 WASF1 WASF3 WASHC3 WBP4 WDR13 WDR17 WDR19 WDR25 WDR47 WDR48 WDR73 WDR82 WDR86 WIZ WLS WNK3 WNT2B WNT5A WNT5B WNT7A WSB1 WWOX XKR4 XPA XPR1 XRRA1 XYLT1 YAF2 YIPF4 YPEL1 ZBTB10 ZBTB16 ZBTB18 ZBTB20 ZBTB33 ZBTB46 ZBTB7C ZC2HC1A ZC3H12C ZC3H6 ZC4H2 ZCCHC12 ZDBF2 ZDHHC15 ZEB1 ZEB2 ZFAND3 ZFHX3 ZFHX4 ZFP30 ZFP90 ZFPM2 ZFTA ZFY ZHX1-C8orf76 ZHX3 ZIC1 ZKSCAN1 ZMAT1 ZMIZ1 ZMYM5 ZNF112 ZNF148 ZNF197 ZNF24 ZNF25 ZNF254 ZNF292 ZNF302 ZNF345 ZNF362 ZNF407 ZNF428 ZNF462 ZNF467 ZNF491 ZNF516 ZNF518B ZNF521 ZNF536 ZNF568 ZNF583 ZNF606 ZNF618 ZNF704 ZNF71 ZNF713 ZNF780B ZNF782 ZNF804A ZNF821 ZNF84 ZNF862 ZNF91 ZSCAN5A ZSWIM5 ZSWIM6 ZSWIM8

Column: Table1.XLSX-DOWN_Low_aSyn_Neuron_vs_ESC-Gene
Caption: Click here for additional data file
Genes (1389): A2ML1 AARS1 AASS ABCE1 ABCF1 ABLIM1 ABRACL ABTB3 ACAD8 ACOT9 ACOXL ACSS3 ACTA1 ACTC1 ACTN1 ADAM19 ADAMTS12 ADAMTS17 ADAMTS19 ADAMTS20 ADAMTS4 ADAMTS8 ADCY2 ADGRE2 ADGRG5 ADGRG6 ADI1 ADISSP ADM ADRM1 AFF1 AFP AGPAT2 AIMP2 AK4 AK6 AKAP12 AKAP7 AKR1A1 ALCAM ALDH1B1 ALDOA ALPL AMD1 AMPD3 ANAPC1 ANKRD29 ANOS1 ANXA1 ANXA11 ANXA2 ANXA3 ANXA5 ANXA7 AP1M2 AP1S3 APELA APOBEC3B APOBEC3D APOC1 APOE APOL2 APRT ARFGEF3 ARHGAP22 ARHGAP26 ARHGAP44 ARHGAP8 ARHGEF10 ARHGEF19 ARHGEF3 ARHGEF39 ARHGEF5 ARID3B ARPC1B ARSJ ASIC2 ASS1 ATF7IP2 ATG101 ATIC ATL2 ATP1A1 ATP1A2 ATP5IF1 ATP5MC1 ATP5ME AUNIP AURKAIP1 AXL AZIN1 B3GALNT1 B3GALT1 B3GNT2 B3GNT7 B4GALT5 BACE2 BAG4 BAIAP2L1 BAK1 BAX BCAP31 BCAT1 BCL2L12 BDNF BEND4 BICDL2 BID BMS1 BNC2 BOK BOLA3 BRIX1 BSPRY BUB1 C10orf95 C13orf42 C18orf54 C1GALT1 C1QBP C1RL C1orf115 C1orf210 C3orf52 C4orf50 C6orf120 C6orf132 C6orf141 C8orf34 CABLES1 CACNA2D3 CAD CALD1 CALN1 CALU CAMKMT CAPG CAPN15 CAPRIN2 CARD11 CARMIL1 CARNMT1 CASP10 CAST CATSPERB CAV1 CAVIN1 CAVIN3 CBLC CBR1 CCBE1 CCDC137 CCDC141 CCDC169 CCDC51 CCDC80 CCDC91 CCKBR CCL26 CCNB1 CCNE1 CCNG1 CCT3 CCT4 CCT5 CCT6A CD109 CD164 CD24 CD2AP CD320 CD55 CD63 CD74 CD9 CDA CDC123 CDC20 CDC42EP2 CDC6 CDCA7 CDCA7L CDCP1 CDH1 CDH3 CDK18 CDS1 CDYL CEBPB CEBPZ CENPI CENPM CENPU CENPW CFAP95 CGN CGNL1 CHAF1A CHCHD10 CHCHD4 CHEK2 CHKA CHML CHODL CHPF CHRM3 CHST15 CHST2 CHST9 CHSY3 CITED4 CKMT1B CLDN10 CLDN3 CLDN4 CLDN6 CLEC3B CLIC1 CLIC6 CLMP CLPTM1L CLU CLYBL CMAS CMBL CNDP2 CNIH4 CNMD CNN2 COA6 COBL COL14A1 COL18A1 COL1A1 COL1A2 COL21A1 COL23A1 COL25A1 COL26A1 COL27A1 COL8A1 COL9A3 CORO2A COX5A COX7C CPNE4 CPNE7 CPNE8 CPQ CPVL CPXM2 CR2 CRABP1 CRB3 CRIP3 CRIPTO CRIPTO3 CRTAP CRYM CSE1L CSMD2 CTSC CTSV CTTN CUZD1 CYB5A CYB5R2 CYBA CYBRD1 CYC1 CYP11A1 CYP26A1 CYP27B1 CYP2J2 CYP2S1 DAPK2 DAXX DAZAP1 DAZL DBI DBNDD1 DCAF13 DCPH1 DCTPP1 DCUN1D5 DDIAS DDT DDX10 DDX18 DDX21 DDX54 DENND1C DENND2C DEPDC1 DESI2 DHCR24 DHRS3 DIAPH2 DISC1 DKC1 DLGAP5 DMKN DNAJC3 DNMT3B DNPH1 DOCK5 DOCK9 DOK5 DPAGT1 DPH2 DPPA4 DSC2 DSCC1 DSG2 DSP DTX3L DUSP2 DUSP6 DYSF EBNA1BP2 EBP ECE1 ECH1 ECPAS EDA EDARADD EDIL3 EEF2K EFR3A EGF EGFL7 EGLN3 EHD4 EIF2AK2 EIF2AK4 EIF2S2 EIF2S3B EIF3A EIF3B EIF3G EIF4A3 EIF4B EIF4EBP1 EIF4G1 EIF5B ELAC2 ELK3 ELOVL7 EMB EMC6 EML4 ENO1 ENPP1 ENPP5 ENTREP1 ENTREP2 EOGT EPB41L2 EPB41L4B EPCAM EPHA1 EPHB4 EPHX1 EPHX3 EPPK1 EPRS1 EPS8L2 ERBB2 ERG ERP29 ERVMER34-1 ESCO1 ESF1 ESRP1 ESYT3 ETF1 ETS1 ETS2 ETV1 ETV4 ETV5 EVC2 EXOSC4 EXOSC5 EXPH5 EZR F11R F8A1 FABP3 FABP5 FAIM FAM110C FAM124A FAM149A FAM162A FAM169A FAM241A FAR2 FASTKD4 FAU FBL FBLIM1 FBXO2 FBXO27 FGD4 FGD5 FGF16 FGF19 FGF2 FGFR4 FHDC1 FHIP1A FKBP2 FKBP5 FLII FLNA FLNB FLT1 FLVCR1 FMN1 FNDC3B FOSL1 FOXA3 FOXD3 FOXH1 FOXN3 FOXO1 FRAS1 FST FSTL1 FSTL4 FTL FTSJ3 FUCA2 FUOM FUT1 FXYD5 FZD7 G3BP1 GADD45GIP1 GAL GALK1 GALNT17 GALNT3 GALNT7 GART GASK1A GCDH GCNT1 GCNT2 GCNT4 GFER GFPT2 GFUS GGCT GINS1 GJA1 GJC1 GLB1L3 GLMP GMDS GNA14 GNG12 GNGT1 GNL2 GNPNAT1 GNPTAB GOLT1A GOT2 GPATCH4 GPC4 GPR143 GPR160 GPR176 GPR3 GPX1 GPX3 GPX7 GRAMD2B GRB14 GRB7 GRHL2 GRID2 GRIN2A GRM4 GRPR GRTP1 GRWD1 GSTP1 GTF2E1 GUCA1A GUCY2C GULP1 GXYLT2 GYPC H1-3 H1-5 H2AC12 H2AC14 H2AJ HAPLN3 HAS2 HEATR1 HELLS HERC5 HESX1 HEXB HEY2 HHLA1 HIVEP1 HJURP HK1 HK2 HLA-C HLA-DOA HLA-F HMBS HMCN1 HMCN2 HMGA1 HMGN5 HMMR HMSD HNF4G HNRNPAB HNRNPF HOMER1 HOOK1 HPN HPS1 HS3ST3A1 HS3ST4 HS3ST5 HSD17B12 HSP90AB1 HSP90B1 HSPA2 HSPA5 HSPA8 HSPA9 HSPB1 HSPD1 HSPE1-MOB4 HSPG2 HTATIP2 HTR7 HYOU1 HYPK IARS1 ICA1 ICAM3 ICMT ID1 ID3 IDO1 IER3 IFITM1 IFITM2 IFITM3 IFNLR1 IFRD2 IGFBP4 IGSF21 IKBKE IL4R IMP3 IMP4 IMPA2 IMPDH2 IPO4 IPO5 IPO7 IQGAP1 IQSEC2 IRAK1 IRAK3 IRF3 ISG15 ITGA1 ITGA6 ITGB5 ITIH5 ITM2A ITM2C ITPR1 ITPR2 ITPR3 JADE1 JADE2 JARID2 JPH1 KANK1 KAT14 KBTBD8 KCND2 KCNG3 KCNK1 KCNK5 KCNK6 KCNN2 KCNQ5 KCTD14 KCTD8 KDF1 KDR KHDC1 KIAA0040 KIAA0825 KIF1A KLHL4 KLKB1 KLRG2 KPNA2 KRT18 KRT19 KRT8 KRTCAP3 L1TD1 LAD1 LAGE3 LAMA2 LAMC1 LAMC2 LAMC3 LAMTOR4 LAPTM4A LAPTM4B LARGE1 LARGE2 LARP1 LARS1 LCK LDHA LEFTY1 LHFPL2 LHX4 LIN28A LLGL2 LMCD1 LPAR1 LPAR3 LPCAT1 LRAT LRBA LRP4 LRPPRC LRRC2 LRRC59 LRRK1 LSM12 LSM3 LSR LY6E LYAR LYN LYPD6B MACC1 MAK16 MAL2 MAMDC2 MAP2K1 MAP3K5 MAP4 MAP7 MARVELD1 MARVELD2 MARVELD3 MATN1 MB21D2 MCM3 MCM4 MCM5 MCM6 MCTP2 MCU MDH1 MDH2 MDN1 ME1 MEA1 MED14 MELK MET METAP1 METTL13 METTL5 METTL8 MFGE8 MFHAS1 MFSD2A MGME1 MGMT MICOS10-NBL1 MID1IP1 MIF MITD1 MIX23 MLEC MME MMP14 MOCOS MPV17L MRAP2 MREG MRPL11 MRPL14 MRPL17 MRPL28 MRPL3 MRPL32 MRPL34 MRPL37 MRPL38 MRPL4 MRPS15 MRPS2 MRPS25 MRPS26 MRPS27 MRPS30 MRPS34 MSH2 MT-CO1 MT-CYB MT-ND2 MT-ND4 MT-ND4L MT-ND5 MT-ND6 MTFP1 MTHFD1 MTHFD1L MTHFD2 MTHFS MTLN MUC3A MYBBP1A MYBL2 MYC MYH14 MYH9 MYL12A MYL7 MYL9 MYO19 MYO1C MYO1D MYO5C MYOF MYOZ3 NAA15 NACC1 NAMPT NANOG NANOGP8 NARS1 NASP NAV2 NAXE NCAPG2 NCLN NDUFAB1 NEK8 NFE2L1 NFE2L3 NFKBIZ NGF NHP2 NIBAN1 NIP7 NIPAL1 NKX1-2 NLGN4X NLGN4Y NLN NME2 NME4 NMRAL1 NMRK2 NOC3L NOLC1 NOP10 NOP14 NOP16 NOP56 NOP58 NOPCHAP1 NPFFR2 NPM1 NQO1 NQO2 NR2F6 NR3C1 NR6A1 NRK NRP2 NSD1 NSUN2 NSUN5 NSUN7 NT5DC1 NT5DC3 NTHL1 NUCLEOLIN NUDC NUDT1 NUDT5 NUP35 OCIAD2 OCLN OLFM1 OLFML2A OLFML3 OPRD1 OSBPL10 OSBPL3 OSCAR OSTF1 P3H2 PABPC1 PACSIN3 PAICS PAK1IP1 PALD1 PALM2AKAP2 PAMR1 PAPSS2 PAQR5 PARD6B PARK7 PARM1 PARP14 PARP9 PATJ PAWR PCDH1 PCED1B PCK2 PCNX2 PCOLCE PCOLCE2 PCSK5 PCSK9 PDCD10 PDCD11 PDF PDGFA PDHB PDIA3 PDIA4 PDIA6 PDK1 PDLIM1 PDXK PDZD2 PDZRN3 PELP1 PFDN6 PFKP PFN1 PGAM1 PHACTR2 PHB1 PHB2 PHC1 PHGDH PHLDA1 PIEZO1 PIEZO2 PIF1 PIGW PIH1D1 PIK3CB PILRA PIM2 PIMREG PIP4K2A PKP2 PLA2G12A PLA2R1 PLAAT3 PLAC9 PLCB3 PLCG2 PLD5 PLK1 PLPP2 PLS1 PLS3 PLSCR1 PLXDC2 PLXND1 PMAIP1 PNO1 PNP PNPLA4 PODXL POLR1B POLR1G POLR3G POLR3K POMP POU5F1 POU5F1B PPAN PPARGC1B PPFIBP2 PPIB PPL PPM1G PPM1H PPP1CA PPP1R14A PPP1R16B PPP1R35 PPP1R3B PPP4R4 PRDM14 PRDM5 PRDX1 PRDX3 PRDX4 PRDX6 PRELID1 PRICKLE1 PRIM2 PRKAR1B PRKCH PRKCI PRMT2IP PRMT3 PROCR PRPS1 PRSS8 PSAT1 PSMA5 PSMB1 PSMB3 PSMB8 PSMD5 PSMD7 PSME2 PSME3 PTBP1 PTBP3 PTER PTGES2 PTGES3 PTGIS PTGR1 PTMA PTN PTPMT1 PTPN11 PTPN14 PTPRG PTPRU PUM3 PUS1 PUS7 PYCARD PYCR1 PYGL PYGO2 PYM1 QPRT RAB11FIP1 RAB17 RAB34 RAB38 RAB3B RABGGTB RAD50 RAP1GAP2 RARG RARRES2 RARS1 RASGEF1A RASGRF2 RASL11B RASSF3 RBFOX3 RBM46 RBM47 RBMS1 RBMS3 RBPMS RBPMS2 RCAN3 RCC2 REXO2 RFLNB RFWD3 RGL3 RGS16 RGS22 RGS9 RHBDF2 RHOD RHOH RHOV RIF1 RIPOR2 RNASEH2B RNF126 RNF135 RNF144B RNF168 RNF26 RNLS ROBO2 ROR1 ROR2 RPF2 RPL17-C18orf32 RPL19 RPL22L1 RPL29 RPL35 RPL35A RPL36 RPL36AL RPL37 RPL39L RPL8 RPLP1 RPLP2 RPP25 RPS10-NUDT3 RPS12 RPS14 RPS18 RPS21 RPS26 RPS7 RPSA RRAS2 RRBP1 RRP15 RSL1D1 RTRAF RYR1 RYR2 S100A10 S100A11 S100A13 S1PR3 SACK1F SACK1G SAE1 SALL4 SAMD12 SAV1 SC5D SCD SCGB3A2 SCLY SCNN1A SCPEP1 SDAD1 SDC4 SDF2L1 SEC24D SEL1L3 SELENOW SEMA3A SEMA3D SEMA3E SEMA6A SEPHS1 SERBP1 SERINC5 SERPINB4 SERPINB9 SERPINH1 SETD3 SFRP1 SFRP2 SFT2D1 SFXN4 SFXN5 SH2D3A SH2D4A SH3D19 SHFL SHISA9 SIGMAR1 SIN3B SINHCAF SIPA1L1 SIRAL2 SIX4 SKA3 SKIL SLC13A5 SLC15A1 SLC16A1 SLC16A12 SLC17A9 SLC1A1 SLC1A5 SLC24A2 SLC25A39 SLC25A5 SLC27A2 SLC29A1 SLC29A2 SLC2A13 SLC2A14 SLC2A3 SLC2A4 SLC35F2 SLC38A5 SLC39A14 SLC3A2 SLC43A1 SLC50A1 SLC52A3 SLC5A6 SLC6A15 SLC6A6 SLC7A1 SLC7A3 SLC7A5 SLC7A8 SLC9A7 SLC9C1 SLCO4C1 SLFN12 SLFN13 SLX9 SMAD7 SMCO4 SMOC2 SMPDL3B SNRNP40 SNRPD2 SNRPG SNTB1 SNTG2 SNU13 SNX5 SOCS1 SOCS2 SOCS3 SORD SORL1 SOX13 SP110 SPATS2L SPDL1 SPIB SPINT1 SPOCK3 SPP1 SPRY1 SPRY4 SRD5A3 SRM SRRM1 SSBP1 SSC4D SSH3 SSR3 ST14 ST6GAL1 STAC STC1 STC2 STEAP1B STEAP2 STEAP3 STIL STOM STON2 STX3 STXBP2 STYK1 STYX SUCLG2 SWAP70 SYDE2 SYK SYNDIG1 SYNE4 SYNGR2 SYNJ2 SYNPO2 SYTL2 TACC3 TACR1 TAF1D TAF4B TAF9 TAFA4 TAGLN TAGLN2 TANC1 TAP1 TAPBP TARS1 TBC1D1 TBC1D31 TBC1D4 TC2N TCERG1L TCOF1 TDRP TEAD4 TEC TEK TENT5B TERF1 TERT TES TESMIN TFE3 TFPI TFPI2 TGFBR2 TGIF1 THBS1 THBS2 THOC6 THRB THY1 TIMCC TIMM13 TIMM50 TIMM8A TIMP1 TINAGL1 TJP2 TKT TLCD1 TM4SF18 TMBIM1 TMC6 TMEM120B TMEM132B TMEM132D TMEM144 TMEM177 TMEM208 TMEM248 TMEM26 TMEM51 TMEM63A TMEM92 TMTC1 TMTC3 TNFAIP2 TNFRSF10A TNFRSF10C TNFRSF10D TNFRSF11A TNFRSF12A TNFRSF1A TNFRSF21 TNFRSF8 TNFSF11 TNIK TNNI3 TNNT1 TNNT2 TOMM40 TOMM7 TOR1A TPD52L2 TPI1 TPM1 TPM2 TPM3 TPO TPST2 TRABD2B TRAF2 TRAF5 TRAM1 TRAP1 TRIM14 TRIM22 TRIM25 TRIM6-TRIM34 TRIM65 TRIM71 TRIML2 TRIP10 TRIP13 TRIP6 TRMT112 TRNP1 TRPC7 TRPM3 TRPM6 TSLIG3A TSPO TSR1 TSR2 TTC39C TTLL12 TUBA1C TUBA4A TUBB6 TUBG1 TUFM TXLNG TXN TXNDC17 TXNDC5 TXNRD2 UBE2E2 UBE2K UBE3D UCK2 UGP2 UGT3A2 UGT8 UNC5B UNC5D UNC93B1 UQCRFS1 UQCRH UROD USO1 USP2 USP44 USP53 USP9X UST UTP20 VAMP8 VARS1 VASH2 VASP VAV3 VCL VDAC1 VGLL3 VRK2 VRTN VSIG10 VSNL1 VWDE WDFY2 WDHD1 WDPCP WDR12 WDR3 WDR43 WDR89 WFDC10B WFDC2 WIF1 WWC1 WWC2 XBP1 XPOT XRCC5 YARS1 YBX3 YIF1A ZBTB3 ZBTB44 ZC2HC1C ZC3HAV1 ZFP36L2 ZIC2 ZIC5 ZMAT4 ZMPSTE24 ZNF121 ZNF165 ZNF215 ZNF217 ZNF239 ZNF385B ZNF398 ZNF483 ZNF525 ZNF589 ZNF593 ZNF761 ZNF860 ZNF90 ZNRD2 ZSCAN10 ZWILCH ZYX
